Source: Rummagene, which extracts columns of genes from supplementary tables. Genes are given as human symbols even where the study used another organism, and not in the table's order.

Genes (5): SLC10A4 RPS5 C3 SLC10A7 C2
Column: Table1.docx-6-Node2

Paper: PMC12605024
